Gene lists read by software from the paper's tables and supplementary files (Rummagene). Names were converted to human gene symbols, whatever the organism studied; row order is not kept.

Genes (11): CASP14, CCL24, CCL26, CLC, CPA3, IL13, S100A6, SLC9A3, SPINK7, SPRR2B, SPRR2D
Column: NIHMS589626-supplement-01.pdf-0-ALOX15
Caption: was performed (BioRad, Hercules, CA). Primer sets used in this study are listed in **Supplementary Table 1**

Paper: PMC4156528
